Paper: PMC6565506
Gene lists read by software from the paper's tables and supplementary files (Rummagene). Names were converted to human gene symbols, whatever the organism studied; row order is not kept.

Column: NIHMS1521677-supplement-2.xlsx-TargetScan7-Table_S1_Prediction_of_miR-1205_target_genes_by_multiple_prediction_algorithms_a
Caption: top 200 candidate targets of miR-1205 from each. As shown in Figure 4a and **Supplementary Table S1**
Genes (189): ABI2, ACIN1, ACTMAP, ADARB2, ADCYAP1R1, ADD2, AGO2, AIPL1, ANKRD33B, AP2A2, AP5S1, ARC, ATP13A4, ATPSCKMT, BATF3, BCL2L11, BKGD, C10orf67, C10orf88, C1orf122, C2orf72, C3, CAPG, CCBE1, CCDC85A, CCND2, CD247, CDC26, CDS2, CDV3, CFAP46, CHCHD5, CHMP3, CIDEB, CLTCL1, CMPK2, CMTR1, CNKSR3, CNTFR, CNTN2, CNTROB, COL12A1, COPS2, CSNK2A1, CUL4A, CYBC1, DCPS, DDAH1, DEFB121, DERL3, DKK3, DNAAF9, DNAJB1, DNAJC5, DPM2, DROSHA, DYNLT1, EBPL, ECSIT, EEFSEC, EGLN3, EIF5A2, ETV6, FAHD2A, FAM3B, FAM86B1, FBXL8, FDX2, FIBCD1, FIBIN, FOXI1, FRAS1, FRYL, GARIN6, GDPD5, GOLGA3, GPRIN3, GRIN2B, GUCA2A, HAAO, HCFC1R1, IFI27, IGFBP4, IL1RN, IL20, INSL3, KCNH1, KCNK3, KIAA1614, KLK6, KNCN, KRABD4, LBH, LCN1, LETMD1, LIF, LSM3, LTK, LYPD5, LYRM4, MAP2K2, MAPT, MBNL3, MRPS24, MSLN, MYDGF, NADSYN1, NATD1, NDUFS7, NLRC3, NPAS1, NUDT8, NUP62CL, OBP2B, OBSCN, PDE4DIP, PELI2, PER2, PLEKHJ1, PNPLA5, POLR1A, POLR2J2, PPARD, PRCD, PRR16, PSD4, PTBP1, RAB39A, RASGEF1B, RASSF2, REEP5, RNF103-CHMP3, RNF187, RNF213, RPL15, RTL4, RTL5, S100A8, SCGB2B2, SERPINB3, SF3A1, SGK1, SH2D3A, SH3BP5L, SH3PXD2A, SLC24A4, SLC29A3, SLC35H1, SLC67A2, SNAP47, SNTG2, SNX21, SOX17, SP100, SPAST, ST6GAL2, STAU1, STUM, TBC1D16, TEX19, TFRC, TLDC2, TLX1, TMED9, TMEM132B, TMEM141, TMEM179B, TMEM230, TMEM243, TMEM62, TMIE, TMSB4Y, TOR2A, TSPAN11, TSPAN13, TTC28, TXNRD3, UBLCP1, UBXN6, URGCP-MRPS24, XYLB, YIPF4, YPEL2, ZC2HC1C, ZC3H15, ZNF423, ZNF446, ZNF488, ZNF599

Column: NIHMS1521677-supplement-2.xlsx-TargetScan7-Unnamed_2
Caption: top 200 candidate targets of miR-1205 from each. As shown in Figure 4a and **Supplementary Table S1**
Genes (191): ABI2, ADAM18, ADAM7, ADD2, ADGRE2, AEBP2, AGO1, AGO4, AIPL1, ANKRD11, AP2A1, ARHGAP45, ARMH1, ASCC2, ATG16L1, ATP6V1B1, ATP8B4, BBX, BCL6, C10orf67, C11orf16, C1orf122, C1orf21, CABYR, CACNA1A, CAMK2G, CAPN10, CCDC150, CCDC27, CCDC74A, CCDC85A, CCND2, CCSER2, CDCA5, CDK5RAP2, CDS2, CEP57, CHRD, CNOT10, CNTFR, CNTN2, CNTN6, CNTROB, COL12A1, COPS2, CORO7-PAM16, CTNNA1, CUL9, CYFIP2, DGKI, DHX38, DICER1, DLAT, DLG5, DNAAF9, DNAH2, DROSHA, DST, DTNBP1, EIF4G1, EIF5A2, ELFN2, ELP6, ERO1B, ESRRA, EXD3, EXOC3L1, EZH2, FAM114A2, FAM168B, FAM186B, FARSA, FDX2, FHAD1, FLII, FRAS1, FRYL, FTSJ3, GAB4, GOLGB1, GPAM, GPHN, HABP2, HACD2, HAUS5, HERC2, INTS4, IPO5, JPH2, KCNH8, KCTD19, KDM3B, KIF3B, KIF5C, KMT2C, LANCL3, LONP1, LPCAT1, LRRC23, LSM14A, MBD1, MBNL3, MECP2, MIGA2, MPP1, MTCP1, MUC6, MYO18A, MYRIP, MYT1L, NATD1, NCR3LG1, NDFIP1, NDUFS7, NMUR1, P4HA3, PARP6, PCDH1, PDE2A, PHYKPL, PIK3C2G, PLEKHH3, PLEKHM1, POLE, POLR3E, POU2F1, PPP1R9B, PREB, PRSS27, PSMA1, PSME4, PTGFRN, RAB8B, RAPGEF1, RASSF1, RC3H1, RCOR1, RFFL, RHOT1, ROS1, RPF2, RTL5, S100A8, SCRN1, SEC14L4, SEMA6D, SERPINA9, SH3BP2, SH3PXD2A, SLC22A6, SLC35A3, SPG11, SPTBN4, SRGAP3, STAG1, STRC, STRIP1, TAX1BP1, TCEANC2, TCTN1, TEAD1, TEKT3, TEP1, TFAP2A, TLE4, TM2D3, TMEM62, TPBG, TRAPPC10, TSPAN13, TTC23L, TTC7A, UBIAD1, UBLCP1, USP9X, UXT, WDFY4, WNK3, WSB1, WWTR1, XPC, XYLB, YIPF4, ZC2HC1C, ZNF429, ZNF561, ZNF675, ZNF726, ZNF76, ZNF862, ZWINT

Column: NIHMS1521677-supplement-2.xlsx-TargetScan7-Unnamed_4
Caption: top 200 candidate targets of miR-1205 from each. As shown in Figure 4a and **Supplementary Table S1**
Genes (200): ABAT, ABCC6, ACIN1, ADAMTSL1, ADNP2, AEBP2, AGO4, ANKRD17, ANKRD34A, ANKS1A, APC2, ARF6, ARHGEF12, ARID4B, ARRB1, ATE1, ATXN1L, BCLAF3, C1orf21, CACNA1A, CCBE1, CCDC85A, CCND2, CCSER2, CDC26, CDCA5, CDIN1, CDS2, CEMIP, CHD5, CHMP7, CHTF8, CLEC16A, CNTD1, CNTN2, COPS2, COPS8, CRISPLD1, DAB2IP, DCAF7, DIRAS1, DNAAF9, DNAJB1, DPY19L3, EBPL, EGLN3, EHF, ELF3, ENGASE, ERLIN1, ETS1, EYA3, FAM114A2, FAM120A, FAM168B, FBXL8, FBXW11, FHL1, FIBIN, FRAS1, GALNT1, GLI3, GMFB, GNA13, GPAT4, GPHN, GPR155, GPR83, GPSM1, GRIK3, GRIN2A, GSTM4, GXYLT1, H2AJ, HADH, ICAM1, IGDCC3, ILF3, INSR, IPCEF1, IQCE, ITPR2, JCAD, KCNA6, KIAA0513, KIF3C, KLHL29, KMT2C, KRT80, LBH, LDAH, LDLRAD3, LETMD1, LRTM2, LSM14A, MAP1A, MAP1B, MAP3K7, MAPT, MGA, MICAL3, MKNK1, MLXIP, MREG, MTCL2, MTPN, MUC6, MXD1, N4BP1, NAP1L4, NATD1, NCS1, NMNAT2, NRIP1, NWD2, ORAI2, PDE3B, PELI2, PHEX, PIGN, PISD, PITPNM3, PKDCC, PLAGL2, PLEKHH3, PNPLA5, POGK, PPIF, PPP1R3B, PRKG1, PSMD13, PTBP1, PTPN11, QSOX2, RANBP17, RAPGEF1, RASGEF1B, RBM22, RBM46, RETREG1, RGMA, RNFT2, RNMT, SAMD4A, SATB1, SBNO1, SCN2A, SEC14L1, SHISAL1, SLC30A4, SLC35F6, SLC38A9, SLC4A4, SLC67A2, SMG7, SNTG2, SPAST, SPATS2, SPG11, SPNS2, SRGAP3, SSH1, ST3GAL5, STK10, STK32B, SUFU, SYK, TADA2B, TAL1, TBC1D16, TCEANC2, TFCP2L1, TK2, TKTL1, TMEM119, TMEM132E, TMEM151B, TMEM184A, TMEM230, TMEM63C, TMTC1, TOR2A, TPBG, TRIM35, TRIM67, TRIM9, TSPEAR, TXNDC17, UAP1L1, UBE2W, UBIAD1, UBLCP1, UHRF1, USP20, USP9X, WSB1, ZC2HC1C, ZDHHC6, ZNF592, ZNF710
